Gene lists read by software from the paper's tables and supplementary files (Rummagene). Names were converted to human gene symbols, whatever the organism studied; row order is not kept.

Genes (371): SDCBP, TNFSF18, KLHL5, STIP1, MFSD1, TNC, EEF1A1, YWHAQ, G3BP2, UBE4A, SPTLC1, DPP4, ZC3HAV1, RCAN1, TMED2, ZNF175, PAPSS1, CAPZA1, CALD1, SETD2, PPP6R3, GYG1, WAC, PLRG1, ARL6IP1, CASP7, RNFT1, CNBP, IGFBP3, RFC1, ATP6V1A, RRM1, SETD6, SLC25A14, ZMPSTE24, PLOD2, ZNF791, DNAJB6, TMX1, SUCLG2, TM9SF4, NUP42, SERPINB7, NECAP1, RHOA, RNF145, ROBO1, STXBP5, HNRNPA1, FNDC3B, CDKN1B, RAP1B, INTS6, HIBADH, TAB2, YWHAZ, ATF2, PDE5A, NUB1, FHL1, DLG1, ITGAV, SENP2, VAMP3, RHEB, MSRB3, AGPAT5, CDC27, SCLT1, PFN2, ACSL1, GLO1, ZNHIT6, CALCOCO2, G3BP1, XPO1, STAU1, B3GNT2, TBCE, PAPOLA, MIS12, NTN4, GNG12, MKRN1, SH3KBP1, NSUN2, PPP3R1, TTC39B, NCBP2, VPS45, ACTR3, TOMM20, AP4B1, FBXO11, DYNC1LI2, HSDL1, PHLDB2, ADSS2, SETD3, ELOVL5, ATF1, VCAN, DEK, PITPNB, METAP1, MAT2B, HIF1A, RPE, UBAC2, MRPS27, DCUN1D1, SPARC, CCDC117, LAMP2, NCKAP1, GLOD4, USP34, ETAA1, TXNRD1, DSP, ADAM10, LTV1, GART, ABI3BP, PPM1B, CANX, RAP1GDS1, NARS1, TRAPPC8, HSPA5, COG5, NRCAM, TOP2A, REEP5, CYB5B, PARN, CORIN, QKI, MAPK6, WDR44, SEC23A, MAX, ANKRD13C, ABCE1, KLF6, CLASP2, STIL, ABCC4, EIF2AK1, TWF1, MOSPD1, EXTL2, HSPA9, YME1L1, SIN3A, SPTBN1, EIF2S1, NCOA4, CHSY1, RAD23B, ZNF155, B4GALT4, HSPA8, ZNF544, SLC39A6, APBB2, RAB5A, MAP1LC3B, GOLPH3, LACTB, IQGAP1, GIN1, PPP4R1, XRN2, TRA2A, ACTB, LARS1, EPS8, RIOK3, MRS2, DDX3X, CCNG2, CD164, PRP4K, DCUN1D4, PPP1R12A, CAPZA2, MME, CNOT6, NUCKS1, OLA1, CD46, ZNF292, PPP1CB, CDC16, PICALM, GOLIM4, SBNO1, DKK3, NUP153, LGMN, GSPT2, IFI16, LRP12, ATF6, PNN, BCLAF1, POLE3, ACVR1, KIF2A, AK3, HSPD1, UBA2, AGTR1, CAT, PHTF2, UTP6, ATP6V1B2, UBXN2A, CTNNB1, TMEM184C, TSLIG3A, EIF4G2, RNF11, WIPF1, CAPN2, TCEA1, ARB2A, USP8, EXT2, CAP2, DROSHA, SVIL, RPL15, STARD7, CKAP5, UGDH, TTC3, PRPS2, HSPH1, CRK, CDC5L, MAP4K3, CLTC, NAP1L4, SECISBP2, ARFGAP3, ARL8B, RCN1, JAG1, BCL10, OGT, SMAD4, NR2C1, RDX, SMARCA2, CLPX, MBOAT2, ZFAND6, DNM1L, LMAN1, UACA, MAPKAP1, IFT52, RB1CC1, UBAP1, CDC73, TM9SF3, RORA, PTGES3, EIF2AK3, WNT5A, SRSF1, KRIT1, TXNIP, WSB1, TAF13, CDKL3, PDCD1LG2, NAP1L1, ADAM9, PSEN1, DCTN4, GNAQ, MSH6, AP3M1, PRMT3, IFNGR1, ARHGAP18, JAK1, GLS, ACTR2, CAB39, ASCC1, RTN3, CDH11, DHX40, SCOC, DOCK11, PDIA6, ATRX, SSR3, PGRMC1, NNT, ARHGEF12, RBM25, FKBP9, ITGB1, MAP3K2, ASPH, BZW2, SLC25A32, PRMT2, KCTD18, GLCCI1, TMPO, WDR11, GNAI1, EIF4B, ALCAM, NCOA3, RAB6A, PKD2, DST, CYBRD1, SNIP1, STX12, GNL3, USP7, SLC30A7, HDAC8, WTAP, CALU, USP10, SLC16A1, PRKDC, IKBIP, CNOT8, PPT1, ABI1, SNAP23, TRIM37, SLFN5, TTC19, SRSF5, PLS3, DCK, MAP3K7, CKAP2, STAT1, SGPP1, ACAD9, CCT2, HDAC1, FRMD6, OXR1, APP, CPOX, TRPS1, LYN, FAF2, CDC14B, ZFR, NSF, COQ10B, PTPRK, RPS6KB1, GIT2, NPTN, PRNP, TPM3
Column: aging-11-101921-s004.xlsx-GSE59861_3h_EMTAB2086-X1_sets_GSE59861_3h_2Gy; aging-11-101921-s004.xlsx-GSE59861_3h_GSE55118-X1_sets_GSE59861_3h_2Gy
Caption: (Table S3). At the same time, protein folding and cytoskeleton development pathways are down-regulated (**Table S4**)

Genes (37): SBNO1, POLR2C, PROS1, NF1, NMUR1, GIT2, PLEKHM2, OR5P3, NLRP3, PADI2, BBS12, ZDBF2, ERGIC1, ZNF782, THOC2, KIF21B, PPY, ATPAF2, CEP152, HSD3B7, TSSK6, PLIN1, MCF2L, DIRAS2, SETD7, DOCK9, H2BC5, RINL, HSDL1, LPAR4, ZNF711, SPATS1, RNPC3, CCDC22, ACE, IL36R, BRCC3
Column: aging-11-101921-s004.xlsx-GSE59861_3h_EMTAB2086-X1_sets_GSE59861_3h_5cGy; aging-11-101921-s004.xlsx-GSE59861_3h_GSE55118-X1_sets_GSE59861_3h_5cGy
Caption: (Table S3). At the same time, protein folding and cytoskeleton development pathways are down-regulated (**Table S4**)

Genes (874): SPAG5, USP28, MCM6, H2AC16, TUBD1, APCDD1L, H3C8, GEN1, GOLM1, SRSF1, MAB21L2, URB2, PRR3, PHIP, MYBL2, PRKDC, TIMELESS, CEP55, MIS12, PLK4, QRSL1, BNC1, PHF5A, CDC6, LRRC8B, H2AC21, CDK1, DSN1, ACTC1, DIS3L, EEFSEC, FAM111B, OIP5, CNDP2, H2AC8, RBBP7, E2F1, DCLK2, FOXRED1, DSG2, SMYD5, CABLES2, CXCL12, CDCA8, RAD51, HIRIP3, LMNB2, PHF3, CEP57, RAD51C, GIN1, SKA2, XRCC3, HAUS1, UPF1, SF1, SNRNP200, TMEM106C, VPS52, TBL1XR1, LRRCC1, PAK3, BCL2L11, PRC1, ZFHX4, ZNF473, TCOF1, CKS1B, NDE1, CPSF6, CPSF7, LRRN1, CNOT6L, POP7, HMBS, COLEC12, ALDH1A3, ANP32A, CYP1B1, POLE, TTLL4, TAF9B, ZMYND8, H2AC4, H3C6, DHX33, INTS7, KIF4A, SENP1, PSD3, RFC3, RPP25, UNK, ZNF503, MRRF, AAAS, CCDC86, SLC25A13, SIPA1L2, ASF1B, ELAVL1, RBBP4, MBNL3, ITGB3BP, COMMD10, SEMA4C, RNASEH2B, H2AZ2, MLH1, PHF14, RRP1B, H2BC3, HIRA, SPTLC3, ADAMTS3, RNASEH2A, SPC25, FANCI, ELF2, GAS2L3, UBE2C, HOXA3, SLFN11, WRAP53, EMG1, RCL1, HEATR6, UBE2S, RBM26, EFTUD2, PTPN18, MTA2, SMARCC1, CHEK1, PKDCC, SLC19A1, TCF12, H1-10, BUD13, CDCA7, SRSF7, CWF19L1, H2AC15, WDR17, RBM23, NSL1, ZCCHC8, UBA2, SART3, APEX2, PRPF4, R3HDM1, RBM14, RANBP1, B3GALNT1, PRIM1, HTATSF1, TFAP4, CASP2, RNFT2, WEE1, TADA2A, GABRE, MACROH2A2, SPA17, MRTO4, ARRB2, GPM6B, TADA1, CHEK2, NR2C2AP, MCM4, FAF1, KIF24, SUV39H2, H4C1, DNMT1, TACC3, ENPP2, ARL9, PRPS2, NUF2, MXD3, PTCH2, XKR5, HDAC1, PHC1, H1-1, PLCB1, BCL9, TIMM10, TSHZ1, GPSM2, SLC9A9, TSEN2, SMAD6, TMEM209, AQR, NDC80, PAXIP1, RUVBL1, EXOSC5, IFT25, WDR5, ERCC8, PLK1, CHAF1A, B3GNT5, HJURP, FBL, SYTL2, POC1A, PCIF1, EEF1A1, POLR1A, LRRC61, CIDEB, STK33, PPIH, CENPH, PKN3, PTMA, HMGB2, NCAPH, NUP205, SP2, UNC5C, TRAP1, RRP7A, AP1G2, ZNF141, FOXRED2, NSMCE4A, MAT2B, SACK1D, PHF7, CALML4, DOK5, LIFR, SLC4A8, DOK6, H2AC17, ALMS1, HSF2, HMGXB4, DMC1, MTMR4, RIBC2, CIT, SCARA3, MKI67, MDN1, FRZB, ANP32B, SSBP4, CDCA7L, WNK3, H4C2, LONRF1, GSTM5, DVL2, NOVA1, CDC25C, RTTN, GDAP1, ZNF300, WWC1, PEG10, POLA2, ERI1, IRAK3, CDKN3, IL18R1, SACK1B, QSER1, BUB1, ST6GALNAC3, LMNB1, ESPL1, BCL3, CPXM1, KCNE4, RFT1, MMACHC, THOC1, KIF20A, EXOSC3, DTYMK, PXMP4, CHKA, TRPC5, MCM10, CYB5R5, H3C7, USP3, GEMIN5, CDCA5, RNF26, ZSCAN16, SSRP1, GTF3C5, FDXACB1, H3C2, KIF18B, RFC5, BRIX1, HNRNPM, CORO1A, MCM8, PHF2, SMARCD1, RFC4, SNRPA, RACGAP1, LCMT2, ZWINT, NCAPD2, DNAJA4, MT1A, IL31RA, DNA2, HIPK2, DENND4B, H3C3, NQO1, MCM2, ZNF22, DYNC2I2, HSPBAP1, APOLD1, USP21, CDK16, IL1R1, PSIP1, SETMAR, TMED8, SYNE2, ADCY3, H3C10, NOL12, GPX7, ANGEL2, EXOSC2, YEATS4, NUDT21, FASTKD4, HOXA7, CCDC134, SLC25A5, ZC3H18, H4C13, HAUS4, H3-3B, GCNT1, NFIB, CEP72, NDP, CNKSR3, SF3B3, CCNF, DHX9, H2AC25, NCAPG2, POLD3, ARHGAP32, GUF1, SNRPD1, PHB2, GPHN, MSH2, NRM, RAD51AP1, DET1, PDE3B, SEPHS1, B4GALT5, SIVA1, TCF7L2, DHX30, PRTFDC1, CD320, POLA1, NFYA, E2F8, MRPL48, LDHB, USP54, COQ2, HNRNPUL1, HPS4, OXNAD1, ORC1, ZCCHC14, POLR1B, SRBD1, MBOAT1, H4C3, CAMK1G, PASK, TMEM201, CENPP, LIN9, SOX11, TMEM18, HNRNPL, FANCA, H4C9, TOX, NPRL3, EARS2, CACHD1, DUS3L, SMC2, RPUSD4, NAT10, WDR35, RALGPS2, TMEM39B, UNG, LSM2, HCFC1R1, ZNF367, RAD54L, FANCD2, ZNF273, SMIM43, TMPO, GMEB1, TRIM28, TSPYL5, FST, ZRANB3, GTSE1, PLSCR1, FANCC, ISLR, RIN1, USP39, ATG4C, RNF214, FASN, NOLC1, TTF2, CDC25B, HOXA2, HAUS8, SLC5A6, RAE1, KNTC1, CNOT10, IL6R, ZNF334, SPIN4, TRAIP, ARSI, PELI2, KHSRP, TYMS, NOL9, GTF3C2, IPO9, SUV39H1, ZNF280B, FANCE, AMOT, PAICS, POLE2, TRIP13, MRPS31, PGD, CTTNBP2, CEP250, NCOA5, PATZ1, FEN1, KIF15, SARS2, TRIM14, SORD, AGK, GGA2, ASF1A, PDGFRA, IKZF4, SRRT, STIL, DCLRE1B, DSC3, ANKRD28, CPSF4, KRT19, SMAP2, MDK, H2AC12, POLD1, ARHGAP42, SF3A2, ZNF551, UHRF1, IQGAP3, NUP107, AFG2A, RMI1, VAT1L, THNSL1, INTS2, DCAF15, HMGB3, NUP35, SLC25A40, PRPF8, TXLNG, TUBGCP4, TTI1, CPNE2, STOML2, PPIL1, MLPH, OAS3, FAT3, SFMBT2, FLOT1, KIF22, DIRAS3, SRSF2, UPF3B, TOE1, CDK4, CENPA, LAS1L, WDHD1, ESCO2, UMPS, H3C1, ZNF142, OLFML2B, SRGAP1, GPC5, VAC14, H2AC13, TOMM22, NUP214, BLM, NIBAN1, HOXC5, TLE3, HPDL, IQCC, SHMT1, MSH6, SMAD1, SLC25A10, LMO4, ARID3B, CDKN1B, AGPAT5, RPL39L, HNRNPF, LIG1, DBF4B, NONO, TLE1, TOP3A, FAM162B, COQ3, BEND3, CSE1L, CTDSPL2, SHCBP1, SMPD4, NNAT, HYLS1, B4GALT6, NOD1, NXT2, UBE2T, DTL, PTBP2, PTBP1, GUSB, SNRPF, AXL, MAD2L2, PRMT3, TIPIN, H3C12, RBBP8, HMGN2, H2AC20, CAMK4, SPC24, THOC6, TEAD2, NUP88, KRT7, DCLRE1C, SPATA6, NHEJ1, RECQL4, CRISPLD1, H1-5, CDCA3, TROAP, MED1, SPEN, RFWD3, CDC20, PKMYT1, BCLAF1, RPS6KA5, KHDRBS1, GNE, RPP30, CCDC138, CCNA2, RPA2, SORL1, ZNF254, TKT, GEMIN4, TMEM97, SFXN2, DPF1, NR2F1, KIAA0586, NUP133, ZMIZ1, H2AZ1, FLVCR1, GMNN, SFSWAP, ZNF326, L2HGDH, THADA, CDCA2, PA2G4, MID1, GPR87, FKBP4, OSGEPL1, GRWD1, NARS2, ATAD2, PRKAR2B, ZMAT4, CCDC77, LBR, H4C4, PRPF19, APEX1, REEP4, H2BC9, POGZ, CENPO, H2AX, EBP, CBX5, SMC4, H2AC14, CAD, H3C11, IGSF10, NRP1, CNOT6, TMTC4, GALNT12, CDCA4, FSD1, TNRC6A, EHMT2, MCRS1, RRM1, PRDM6, NUP93, ODC1, NFIA, HAUS5, PSRC1, CYRIA, BCS1L, SKA3, TBX4, CCDC89, SNAI1, RTN4IP1, HOXA6, KHK, NUP85, TTLL12, MRPS27, MNS1, LRRC49, ZNF385D, CENPM, PTPRN, H2BC26, KCNIP3, NEFH, AKAP1, ACTR5, SMC1A, GINS1, PTN, FANCL, MID2, PIGX, HADH, SLC37A4, TRMT5, TXNRD1, PLEKHG4B, EXOSC9, RELN, ARHGEF26, ZYG11A, PAFAH1B3, HMGN1, TK1, RPA3, HOXA5, CDC7, DHFR, KIFC1, CHTF18, GINS3, PSME3IP1, TXNDC16, MTHFD1, ACD, ECHDC3, CENPF, SLC29A1, NASP, TAF1A, ROR2, NQO2, SF3A1, ZSCAN2, ERLIN1, PARP1, H1-2, H2BC14, GLB1L, MCM7, CLN6, HDGF, ZFP3, DAZAP1, RGS17, AUTS2, AKR1E2, HELLS, SIN3A, ADARB1, FANCB, FAM110B, CCNB2, TFAM, HOXA4, SLC12A7, MCM5, MDC1, IPO4, MYO19, RFC2, LIAS, H1-4, GINS2, MCM3, VSIG10, MYPN, LIN52, EXO1, NCAPD3, H2BC17, EPB41, CENPW, CDKN2C, GATA2, SLC7A11, EME1, TDP1, SNRNP40, MRPL9, PYGO2, PYGO1, UBTF, XRCC1, ULBP3, KLF3, ZNF714, POLD2, PCNT, TCF19, CCDC34, FOXM1, NEIL3, PHF19, ERI2, CDC25A, CCNB1, ZNF454, MAP2K6, KIF2C, DOLPP1, DNAJC9, ARID2, H2BC13, CACYBP, SMARCA4, COMMD4, MAD2L1, THAP10, NHP2, MIX23, UCK1, MAOB, STEAP2, FANCG, AURKB, GLI3, PPP2R5D, MND1, EXOSC8, NUSAP1, DCPS, CHRNA5, ZBTB9, RTKN2, TUBGCP3, ZBTB44, BRD7, HNRNPD, MKS1, SLFN13, NOC4L, CDKAL1, KIF11, BIRC5, CDC45, SP4, B3GALT1, PFAS, PBK, SAFB, WDR76, CPAP, CHAF1B, TOP1, NETO2, PINX1, VSNL1, SETD1A, ZC3H4, CCDC97, KAT5, LIG3, CTCF, SF3A3, EZH2, NIF3L1, NEK2, SFPQ, GPATCH4, H1-3, TCERG1, XRCC2, HSPD1, HCFC1, GPC6, PRMT1, PTGER2, SNRPC, DEPDC1B
Column: aging-11-101921-s004.xlsx-GSE59861_3h_EMTAB2086-X2_sets_EMTAB2086_70_vs_30_EMTAB2086_80_vs_30; aging-11-101921-s004.xlsx-GSE59861_6h_EMTAB2086-X2_sets_EMTAB2086_70_vs_30_EMTAB2086_80_vs_30; aging-11-101921-s004.xlsx-GSE59861_12h_EMTAB2086-X2_sets_EMTAB2086_70_vs_30_EMTAB2086_80_vs_30; aging-11-101921-s004.xlsx-GSE59861_24h_EMTAB2086-X2_sets_EMTAB2086_70_vs_30_EMTAB2086_80_vs_30
Caption: (Table S3). At the same time, protein folding and cytoskeleton development pathways are down-regulated (**Table S4**)

Genes (23): CDKN1B, MBOAT2, PRMT3, MRPS27, HSPD1, EEF1A1, UBA2, HDAC1, PRKDC, MIS12, SIN3A, TMPO, SRSF1, AGPAT5, MSH6, STIL, MAT2B, RRM1, GIN1, CNOT6, PRPS2, BCLAF1, TXNRD1
Column: aging-11-101921-s004.xlsx-GSE59861_3h_EMTAB2086-X2_sets_EMTAB2086_70_vs_30_GSE59861_3h_2Gy
Caption: (Table S3). At the same time, protein folding and cytoskeleton development pathways are down-regulated (**Table S4**)

Genes (77): AGPAT5, DOCK11, UBXN2A, EIF4B, ACAD9, PPM1B, AP4B1, LTV1, STXBP5, GART, PPT1, CCT2, NAP1L4, MRPS27, CASP7, UBA2, TCEA1, G3BP1, CKAP2, SCLT1, TXNRD1, UGDH, WTAP, HSPH1, DEK, GLOD4, SMARCA2, HNRNPA1, RFC1, MSH6, PLRG1, PRKDC, METAP1, PRMT3, EPS8, SETD2, CDKN1B, ELOVL5, CNBP, ARL6IP1, TMPO, CCDC117, GLO1, TOP2A, HSPD1, PNN, ETAA1, PRPS2, RRM1, STIP1, HDAC1, STIL, GIN1, ABI3BP, NUCKS1, CKAP5, GNL3, SECISBP2, PITPNB, SIN3A, CNOT6, MAT2B, ATF1, SMAD4, BCLAF1, CDC5L, SRSF1, PARN, LARS1, XPO1, TNC, NUP153, KIF2A, EEF1A1, MIS12, IFI16, DROSHA
Column: aging-11-101921-s004.xlsx-GSE59861_3h_EMTAB2086-X2_sets_EMTAB2086_80_vs_30_GSE59861_3h_2Gy
Caption: (Table S3). At the same time, protein folding and cytoskeleton development pathways are down-regulated (**Table S4**)

Genes (22): MIS12, MAT2B, CDKN1B, STIL, AGPAT5, RRM1, HSPD1, SRSF1, EEF1A1, TMPO, PRKDC, PRMT3, HDAC1, SIN3A, GIN1, MRPS27, PRPS2, BCLAF1, UBA2, TXNRD1, MSH6, CNOT6
Column: aging-11-101921-s004.xlsx-GSE59861_3h_EMTAB2086-X3_sets_EMTAB2086_70_vs_30_EMTAB2086_80_vs_30_GSE59861_3h_2Gy
Caption: (Table S3). At the same time, protein folding and cytoskeleton development pathways are down-regulated (**Table S4**)

Genes (329): IFT46, ARAP1, CSAD, AP4M1, SELENBP1, HDLBP, MAN1C1, INPP4B, TCF25, MAST3, SNTG1, DMAP1, PRKAR1B, NBAS, OGFOD2, PTP4A3, TP53INP2, LTBP4, BTBD2, DCLK1, GTF2H5, APLNR, PRDM16, AACS, DISP1, YTHDF3, FLT3LG, THAP11, GPR108, PDE5A, FBXO15, BNC2, AMPD2, BBS5, TRPM8, CMA1, ARHGAP1, NFE2, PATZ1, KLHL22, AEBP1, MAP4, ZNF500, SMARCD3, ADHFE1, TBCD, CEMP1, LILRB4, AQP3, CYB5R3, BPNT1, AKAP12, IL2RB, ZNF358, ZFP64, DNASE1, ZNF589, MPPED1, RPL22L1, XAB2, RNF40, PANK3, VASH2, POLR2F, TRPM6, SCNN1D, RGL2, VPS8, UNC45A, NOTCH2, SIAE, CANT1, DDX24, MIB2, ITGA11, HS1BP3, ARSL, PRDX2, RNF123, SLC22A12, PRSS54, SLC35E4, ISLR, TMEM45A, TBC1D10C, HTRA3, GSTA4, AGA, IFT122, ZFHX2, UBE3B, TEX13A, LRRC17, ZNF337, KCND1, MTMR1, NSMCE1, FAM3A, OAF, BANP, NLGN4Y, BCO2, EXOC3, FCGR2B, FBXW9, SIRT5, HSPA1L, LYPD4, TP53I3, UBA7, TAF1, MAP1LC3C, OR10A3, SPG7, MAN1B1, SPNS1, HPS1, TSC2, APOBEC3F, ZNF132, CLSTN3, NTNG1, MYCBP2, PRKAG1, PRICKLE2, SIRT3, GPR137, BAIAP2, TRIM4, MAST4, OR56A1, CDKN2B, SCARA3, LRRC47, MAPK3, SNX21, PTCD3, FBXO6, PTCH1, ZNF618, PLEKHF1, MARK4, EFCAB7, HDAC10, ZNF780B, MEGF8, CD276, GUCA1B, PCSK5, MTR, RNASEL, SEMA4B, NPLOC4, ACSF3, CIMAP1C, GTPBP8, ZFTRAF1, ZP1, BBS9, DRC2, SEMA3B, TMEM115, MBNL2, CUL7, SDK1, S100A14, ZNF18, LDB2, HGF, MAMSTR, FGF16, OR5L1, GLG1, ZFAT, TRIL, ABHD4, ALOX5AP, EPSTI1, BCKDHA, GRIPAP1, PLA2G6, MBP, SEMA3G, G6PD, TLE3, CLCN2, TPRG1L, FOXP3, SLFNL1, FGGY, TMC6, CCDC8, GARIN3, SNUPN, EIF3F, MLST8, CYP2E1, ACAD10, KCTD13, PEF1, ASTN2, CHD3, ADAMTS5, BBS4, GRAMD1A, FES, HSPB1, BCAS3, ZSWIM3, SIRT2, OR6Q1, MUC7, HR, TLR3, HOXD9, HPD, NUDT13, FOXK2, THRA, SMG6, VSX1, EEF2, KLHL27, ZMAT4, RNF125, AP2A2, AHNAK2, WASF2, GALP, TBC1D17, PYCR2, ADAM19, IFI35, EHMT2, RRBP1, PIP5KL1, NLE1, CDH18, CD52, IGFBP6, GASK1B, SCNN1A, SAT1, PRMT7, MYOZ3, ARHGAP28, POLRMT, ANAPC13, BRF2, USP20, MAPK8IP1, ABLIM1, ARHGAP6, PPM1M, PARP16, SLC45A1, CDHR5, ZNFX1, APOBEC3C, CC2D2A, IGDCC4, SPATA4, FNDC5, ADAR, RAI1, ATG2A, HAAO, JAG1, EPB41L2, CYB5D2, BSX, NISCH, ACACA, LRSAM1, PLEKHG4, ZMYM3, DNAJC4, MEN1, ADD1, AGER, ZBTB48, MCC, MR1, GAL3ST4, HDAC11, ACBD4, UCK1, EPHB3, C1QTNF6, CREB3L3, RBCK1, COG4, GALM, PDK2, CCDC22, MAPK11, VAC14, ZBTB7C, ZFP30, ZNF81, MYOCD, MPPED2, IGSF6, UBE2L6, RECQL5, NR2E3, EFHC2, SH3BP5, CC2D1A, THAP8, MTHFR, KSR1, ARRB1, KDM5B, ABCD1, ARHGEF4, HES1, LEPROTL1, ANKRD13B, PDGFB, SLC16A4, ZNF711, LDB1, PARP10, OR4K14, ID2, HFE, MAP2K5, ARMCX2
Column: aging-11-101921-s004.xlsx-GSE59861_3h_GSE55118-X1_sets_GSE55118_middle_vs_young; aging-11-101921-s004.xlsx-GSE59861_6h_GSE55118-X1_sets_GSE55118_middle_vs_young; aging-11-101921-s004.xlsx-GSE59861_12h_GSE55118-X1_sets_GSE55118_middle_vs_young; aging-11-101921-s004.xlsx-GSE59861_24h_GSE55118-X1_sets_GSE55118_middle_vs_young
Caption: (Table S3). At the same time, protein folding and cytoskeleton development pathways are down-regulated (**Table S4**)

Genes (142): NCR2, DET1, VASH2, IYD, CHGB, DRD5, CDHR5, MUC7, DOT1L, SP6, ARHGAP23, CYP2E1, PRMT5, ZNFX1, NADK, MMP19, WFDC5, LYPD4, INSC, TBC1D10C, APLP1, INPP4B, CABP4, PRKAR1B, ZNF133, OR51S1, NR2E3, OGFOD1, ZNF711, CALCA, MPPED1, NEK4, OR5L1, TNFRSF10D, VSX1, TMC6, NPLOC4, ZNF575, CCDC27, SMPD1, FUT3, OXTR, LDB2, PGLYRP1, CSNK1G2, PRSS3, ITGA3, DHDH, LMOD2, C2CD4C, MRAP2, TPD52L2, CPLX2, ACD, ZMAT4, FXYD3, RFX1, INO80E, GABRQ, SPEF1, BCKDHA, SF3B3, BANP, FLG, FLNA, FARP1, ITGA5, EFNA5, KLHDC10, SLC13A4, CDA, PLXNA3, GUCA1B, FAT4, USH1C, FOXP3, IL2RG, SPTAN1, POLR2F, LMF1, PANK4, GRIPAP1, MASP1, SEMA7A, ABL2, SLFNL1, EFHC2, PLAT, SCN5A, STX1B, KCNJ9, FGF6, ZNF385D, TEX13A, ANKRD46, PEX26, MIER2, B9D1, TP53INP2, CENPO, WNT2B, ZC3H11A, SMTN, ADAMTS1, AMOTL1, TAF6, NEFH, EPB42, GH1, GMPPA, MAMSTR, RALGAPB, OR4K14, PLK1, C4BPB, AGER, MCF2L, SUPT6H, GRIP2, ZNF285, FLCN, COX15, NACAD, PDGFB, ARHGAP6, MAP2, FGFR1, OR6Q1, ZBTB48, ANKLE2, WARS2, LIPH, TRPM6, SH2D7, GABRA5, TRPM8, PLCXD1, FGA, TRIM46, KCTD13, OR56A1, ZFAT
Column: aging-11-101921-s004.xlsx-GSE59861_3h_GSE55118-X1_sets_GSE55118_old_vs_young; aging-11-101921-s004.xlsx-GSE59861_6h_GSE55118-X1_sets_GSE55118_old_vs_young; aging-11-101921-s004.xlsx-GSE59861_12h_GSE55118-X1_sets_GSE55118_old_vs_young; aging-11-101921-s004.xlsx-GSE59861_24h_GSE55118-X1_sets_GSE55118_old_vs_young
Caption: (Table S3). At the same time, protein folding and cytoskeleton development pathways are down-regulated (**Table S4**)

Genes (40): GRIPAP1, LDB2, ZBTB48, NPLOC4, PRKAR1B, CDHR5, ARHGAP6, ZMAT4, CYP2E1, ZNFX1, MUC7, BANP, EFHC2, BCKDHA, MAMSTR, INPP4B, ZFAT, POLR2F, AGER, SLFNL1, OR4K14, FOXP3, NR2E3, OR56A1, OR6Q1, TBC1D10C, OR5L1, GUCA1B, TRPM6, KCTD13, ZNF711, LYPD4, VSX1, MPPED1, PDGFB, TP53INP2, TMC6, VASH2, TEX13A, TRPM8
Column: aging-11-101921-s004.xlsx-GSE59861_3h_GSE55118-X2_sets_GSE55118_middle_vs_young_GSE55118_old_vs_young; aging-11-101921-s004.xlsx-GSE59861_6h_GSE55118-X2_sets_GSE55118_middle_vs_young_GSE55118_old_vs_young; aging-11-101921-s004.xlsx-GSE59861_12h_GSE55118-X2_sets_GSE55118_middle_vs_young_GSE55118_old_vs_young; aging-11-101921-s004.xlsx-GSE59861_24h_GSE55118-X2_sets_GSE55118_middle_vs_young_GSE55118_old_vs_young
Caption: (Table S3). At the same time, protein folding and cytoskeleton development pathways are down-regulated (**Table S4**)

Genes (87): PRPSAP2, SKI, WNK4, MTHFD2L, EIF4G1, RASL11B, DUSP2, SPCS1, HINT3, S1PR1, GPR161, CHRNA10, FKBP15, SUN1, HMGB1, MIS12, TXNRD1, MSH6, CDH11, DDX3X, FANCE, DLG1, TTC9, SENP1, GLI2, ACADSB, TCF7L2, CDT1, NRG3, DLG3, FANCL, SNAP23, ZNF367, RBM22, RFWD3, RGS16, ST6GAL1, GATA2, NFIC, ARHGAP26, CDC25A, ZNF470, METTL2B, ARHGAP29, KDM4A, ERCC3, MAPK14, MTMR4, GPT2, FIBIN, KLF11, CDCA7, MOCOS, CDK5R1, UBTD2, ING5, PTER, NECAP1, CACNA2D3, SH3KBP1, NEDD9, METTL3, RAB36, NAV1, NHSL1, RGS12, PPM1B, ARRB2, COX15, SORBS2, FAM50B, ABCB4, RBFOX3, TUFT1, SLC38A2, DLX1, HTR5A, CTH, NTM, ERRFI1, BHLHE40, RERE, BCOR, SYBU, TBL1X, TOMM20, CHST11
Column: aging-11-101921-s004.xlsx-GSE59861_6h_EMTAB2086-X1_sets_GSE59861_6h_2Gy; aging-11-101921-s004.xlsx-GSE59861_6h_GSE55118-X1_sets_GSE59861_6h_2Gy
Caption: (Table S3). At the same time, protein folding and cytoskeleton development pathways are down-regulated (**Table S4**)

Genes (90): FCRL1, CCDC24, EFR3A, SGK1, CYTH2, MAGI2, RGS16, BRCC3, PICALM, SNIP1, NR1D2, DDX3X, DUSP1, GMPPA, ZNF470, HPS1, STRADA, IQSEC2, PAX3, ACER1, HSPD1, ZFHX3, MRPS27, OGFOD2, CAB39, SCMH1, SLC12A6, BHLHE40, GOLPH3, RASSF10, DHX40, DUSP2, G3BP1, ST6GAL1, PHEX, PDE4DIP, SLC16A1, TMED2, CHSY1, TAB2, EHBP1, OR10C1, CD7, ALDH1L1, ZNF292, CHST11, NEDD9, ZNF780A, FRYL, DNAJB6, ACADSB, TCF7L2, HSPA5, TFCP2L1, EPB41L2, SEC24C, PAPSS1, DEPDC1, THUMPD1, SENP1, RBM5, STIP1, BMAL1, FOS, DLG1, PLVAP, INPP5A, CLASP2, EGR1, RAPGEF2, XPNPEP1, IGF1, DNAJC9, ZFHX2, GALNT5, TXNRD1, HSPA8, RINL, CTH, EPS8, RAB6A, TRA2A, ABCE1, TTC9, RSRC2, SNAP23, ALPK3, BIRC3, ABI1, CDC16
Column: aging-11-101921-s004.xlsx-GSE59861_6h_EMTAB2086-X1_sets_GSE59861_6h_5cGy; aging-11-101921-s004.xlsx-GSE59861_6h_GSE55118-X1_sets_GSE59861_6h_5cGy
Caption: (Table S3). At the same time, protein folding and cytoskeleton development pathways are down-regulated (**Table S4**)

Genes (15): MSH6, ARRB2, MTMR4, TCF7L2, CDC25A, SYBU, FANCE, GATA2, MIS12, ZNF367, TXNRD1, RFWD3, CDCA7, SENP1, FANCL
Column: aging-11-101921-s004.xlsx-GSE59861_6h_EMTAB2086-X2_sets_EMTAB2086_70_vs_30_GSE59861_6h_2Gy
Caption: (Table S3). At the same time, protein folding and cytoskeleton development pathways are down-regulated (**Table S4**)

Genes (6): SENP1, TCF7L2, DNAJC9, TXNRD1, MRPS27, HSPD1
Column: aging-11-101921-s004.xlsx-GSE59861_6h_EMTAB2086-X2_sets_EMTAB2086_70_vs_30_GSE59861_6h_5cGy; aging-11-101921-s004.xlsx-GSE59861_6h_EMTAB2086-X3_sets_EMTAB2086_70_vs_30_EMTAB2086_80_vs_30_GSE59861_6h_5cGy
Caption: (Table S3). At the same time, protein folding and cytoskeleton development pathways are down-regulated (**Table S4**)

Genes (25): MTMR4, MSH6, RGS12, FANCE, PPM1B, TCF7L2, NHSL1, SENP1, RFWD3, CDC25A, FANCL, DLG3, CDCA7, ERCC3, NFIC, MIS12, GATA2, ZNF367, ARRB2, TXNRD1, CDT1, PTER, RBM22, HMGB1, TBL1X
Column: aging-11-101921-s004.xlsx-GSE59861_6h_EMTAB2086-X2_sets_EMTAB2086_80_vs_30_GSE59861_6h_2Gy
Caption: (Table S3). At the same time, protein folding and cytoskeleton development pathways are down-regulated (**Table S4**)

Genes (16): NR1D2, DNAJC9, SENP1, TXNRD1, EGR1, MRPS27, THUMPD1, G3BP1, RSRC2, TCF7L2, HSPD1, FRYL, EPS8, DEPDC1, STIP1, SCMH1
Column: aging-11-101921-s004.xlsx-GSE59861_6h_EMTAB2086-X2_sets_EMTAB2086_80_vs_30_GSE59861_6h_5cGy
Caption: (Table S3). At the same time, protein folding and cytoskeleton development pathways are down-regulated (**Table S4**)

Genes (16): DDX3X, SENP1, NEDD9, SNAP23, TXNRD1, TTC9, RGS16, ST6GAL1, CTH, DLG1, ZNF470, CHST11, TCF7L2, ACADSB, DUSP2, BHLHE40
Column: aging-11-101921-s004.xlsx-GSE59861_6h_EMTAB2086-X2_sets_GSE59861_6h_2Gy_GSE59861_6h_5cGy; aging-11-101921-s004.xlsx-GSE59861_6h_GSE55118-X2_sets_GSE59861_6h_2Gy_GSE59861_6h_5cGy
Caption: (Table S3). At the same time, protein folding and cytoskeleton development pathways are down-regulated (**Table S4**)

Genes (14): MTMR4, MSH6, RFWD3, TXNRD1, SENP1, CDCA7, TCF7L2, FANCL, FANCE, MIS12, GATA2, ZNF367, ARRB2, CDC25A
Column: aging-11-101921-s004.xlsx-GSE59861_6h_EMTAB2086-X3_sets_EMTAB2086_70_vs_30_EMTAB2086_80_vs_30_GSE59861_6h_2Gy
Caption: (Table S3). At the same time, protein folding and cytoskeleton development pathways are down-regulated (**Table S4**)

Genes (290): FABP6, ZNF480, PDE4D, RBM42, TNFAIP3, EPRS1, TTC9, ZNF367, DTNA, INHBB, NHLRC2, YRDC, FLT1, CAP2, TRA2B, HSPH1, LSG1, SEMA6A, LYN, UGCG, NFIC, SMARCA4, TES, KCTD20, AMD1, LDLR, ORC1, TFB2M, CHAF1A, RGS12, ARID5B, CMTM4, PLEKHA1, ZNF470, TCF19, SYNCRIP, FAF2, CCDC91, RAPGEF2, PRRC1, GINS3, FEN1, DLGAP4, BMPR2, SON, TRAF6, ANKRD11, SGMS2, ZNF273, PSTK, SERPINE1, DUSP2, SEH1L, CACNB4, SECISBP2, TXNRD1, PALS1, PDP1, GLIS3, WASF2, USP10, TMEM209, MCM6, S1PR1, NCOA1, CCNE2, FGF5, KLF11, UST, NOL10, UBTD2, NES, DEFB126, FRMD3, UNG, EFR3A, WWTR1, TPM4, SORD, ALG2, TIPIN, BEND3, LRRC8C, KLF10, GAB4, MIER1, ARGLU1, BRD4, EGR1, ATXN7L3B, ATAD2, WNK4, EREG, TMEM43, LTBP1, MAP1B, DNMT1, RASD1, ELK4, SCFD2, BRD2, GIGYF2, CLSTN1, GART, PHEX, GLI2, HSPA2, PER2, RRM2, LPAR4, GCLM, TWIST1, ATF7IP, WWC1, LRRFIP1, ZNFX1, DTL, PSMB11, FOXO3, BDNF, DNAJC1, BAZ1B, G3BP1, CDT1, CDH11, WDR76, TIMP3, PDCD11, TAF13, GAPVD1, CHD4, ARHGAP26, RFC4, SCAMP1, SRSF10, SPATS1, SH3RF1, NEDD9, MSH6, DMAP1, TRMU, AP3M2, ZSWIM6, ADNP2, EIF2AK3, FCRL1, STMN4, FAM120A, LANCL1, USP7, NCOA3, GREM2, WDR37, ARPC5L, ZNF398, SYNPO, TLN1, AKAP13, AP3D1, USO1, KBTBD2, CALD1, HSPA5, EIF2AK1, CCDC80, RAPH1, NR1D2, ENAH, TAF1B, MAGI2, CHST11, GCNT1, ADRA1D, GNB1, GJC1, EXO1, GTPBP4, LATS2, DKC1, PARP1, KPNA1, BICD2, JUN, HSPA8, DEK, ID4, CCDC12, NLN, SLAIN2, SMARCC1, XRN2, PPRC1, TOP1, SRSF5, ZFR, ZNF275, ADAMTS1, CDCA7L, RHBDD1, SMC1A, IQGAP1, SEC23B, ETV5, RHOBTB1, MCM4, GABPB1, NTM, SPEN, SSTR1, VCL, CNST, NMNAT2, CPNE3, KHDRBS3, PARD3, SH3KBP1, CBL, AIDA, OR2L3, BICC1, FZD1, CDK5R1, DNAH11, EFNB2, DEFB116, IRX5, THSD4, CDC45, ZNF274, SSRP1, ANKRD17, PRRX1, CD48, DYNC1H1, CCND1, EIF4G1, RBFOX3, RAD51, CDC25A, DCBLD2, SLFN11, CYTH2, GNLY, CDC6, METTL2B, FOS, SEL1L3, CLDN1, MCM10, FBXO11, DLX1, SAFB2, CAB39, SFRP1, ANXA3, WNK1, NRG3, FOXC1, OXTR, FKBP15, NR3C1, UHRF1, CLSPN, SFMBT1, ROBO3, SRRM2, MYH11, SLC31A1, CD44, CLIC4, GINS1, ST3GAL1, RGS4, RRBP1, TBL1X, RBM22, XYLT1, ADARB1, GPATCH8, CCDC22, MCM3, RGS16, TRA2A, PDE4DIP, ZNF431, CAST, STIM2, CDCA7, FGF1, SFXN1
Column: aging-11-101921-s004.xlsx-GSE59861_12h_EMTAB2086-X1_sets_GSE59861_12h_2Gy; aging-11-101921-s004.xlsx-GSE59861_12h_GSE55118-X1_sets_GSE59861_12h_2Gy
Caption: (Table S3). At the same time, protein folding and cytoskeleton development pathways are down-regulated (**Table S4**)

Genes (184): TCEA1, SH3KBP1, SLC16A1, NOLC1, PDP1, HSPD1, ATP6V1A, SEH1L, HSPA8, GABPB1, EIF2AK3, PIK3R1, ATRX, HSPA5, ANGPTL4, KBTBD2, CAB39, AIDA, B4GALT4, ATP2B4, RHOBTB1, ZFAND5, ARHGAP26, ETV3, ZNF175, MIS12, EPHB1, DNAJB9, CDC73, FRYL, MAP3K2, FYRD1, SLC30A7, ETNK1, FOXO1, NARS1, TRA2A, SNAP23, SRSF5, GREM2, TSLIG3A, SLC31A1, METTL3, VCPIP1, IL36R, TRA2B, GART, YRDC, DYNC1H1, WDR4, CDCA2, ACADSB, CITED2, DUSP2, CDH11, GNL3, SRSF10, ATP10D, TANK, SLAIN2, PALS1, TNFSF18, TMEM39A, SFXN1, ABCE1, NR3C1, XRN2, TAF3, EPS8, ADAMTS1, DUSP1, FOS, THUMPD1, G3BP1, RLIM, TDG, SORD, NR1D2, BCOR, FRMD3, NTM, ZFR, GIGYF2, ELOVL5, TES, PDE4DIP, PAPSS1, SPTY2D1, FGF5, RIPK1, CHST11, EPRS1, AR, SON, MSH6, PICALM, RAB27A, TXNRD1, DKC1, ID4, STXBP5, TTC9, STARD4, CCT2, STARD7, GAPVD1, PAPOLA, PRRC1, JUN, WNK1, CYTH2, ATXN7L1, SLC25A32, WASF2, ZSWIM6, HSPH1, PHACTR2, EREG, UGDH, CDC6, NDEL1, WSB1, USO1, ACBD3, CCDC91, EIF4G1, POLR2C, SLC39A9, BIRC3, HSPA2, FGD4, GTPBP4, EGR1, NEDD9, ZNF431, DCBLD2, SH3RF1, CAP2, UBXN4, ATF6, SH2D2A, LRRFIP1, BTN3A1, RGS4, APBB2, ARFGAP3, SEC23A, RPL14, WNK4, CLDN1, AMD1, ALCAM, VPS35, VEPH1, RGS16, CDC16, TIMP3, ASPH, NES, CD44, TAF13, TIA1, ARRB2, NRG1, PITPNB, STIP1, TOP1, PPIF, SLC7A2, ZNF398, CAPZA1, FAF2, GOLPH3, SPRY3, ERGIC2, ELF1, COQ10B, SMC1A, CCND1, CALD1, MCM6, SYNCRIP, ARL2BP, KHDRBS3
Column: aging-11-101921-s004.xlsx-GSE59861_12h_EMTAB2086-X1_sets_GSE59861_12h_5cGy; aging-11-101921-s004.xlsx-GSE59861_12h_GSE55118-X1_sets_GSE59861_12h_5cGy
Caption: (Table S3). At the same time, protein folding and cytoskeleton development pathways are down-regulated (**Table S4**)

Genes (43): GINS1, ZNF367, WWC1, CDC45, MCM6, TOP1, CHAF1A, SMARCA4, TCF19, RAD51, ATAD2, GINS3, SSRP1, ZNF273, PARP1, ORC1, UNG, UHRF1, TMEM209, SLFN11, ADARB1, MCM4, TXNRD1, SMARCC1, FEN1, BEND3, CDC25A, SPEN, RFC4, MSH6, SMC1A, CDC6, EXO1, SORD, MCM10, DNMT1, MCM3, WDR76, TIPIN, DTL, CDCA7L, CDCA7, GCNT1
Column: aging-11-101921-s004.xlsx-GSE59861_12h_EMTAB2086-X2_sets_EMTAB2086_70_vs_30_GSE59861_12h_2Gy; aging-11-101921-s004.xlsx-GSE59861_12h_EMTAB2086-X3_sets_EMTAB2086_70_vs_30_EMTAB2086_80_vs_30_GSE59861_12h_2Gy
Caption: (Table S3). At the same time, protein folding and cytoskeleton development pathways are down-regulated (**Table S4**)

Genes (12): MCM6, NOLC1, TOP1, SORD, CDC6, TXNRD1, MSH6, CDCA2, ARRB2, HSPD1, MIS12, SMC1A
Column: aging-11-101921-s004.xlsx-GSE59861_12h_EMTAB2086-X2_sets_EMTAB2086_70_vs_30_GSE59861_12h_5cGy; aging-11-101921-s004.xlsx-GSE59861_12h_EMTAB2086-X3_sets_EMTAB2086_70_vs_30_EMTAB2086_80_vs_30_GSE59861_12h_5cGy
Caption: (Table S3). At the same time, protein folding and cytoskeleton development pathways are down-regulated (**Table S4**)

Genes (89): PDCD11, SMC1A, ZNF398, CDCA7, EXO1, CHD4, GABPB1, SPEN, MCM10, SSRP1, CDCA7L, ANKRD11, KHDRBS3, NR1D2, TIPIN, NFIC, CDC45, LANCL1, MCM4, SORD, CBL, ATF7IP, SEH1L, GREM2, SFMBT1, SMARCC1, PER2, MCM6, UNG, MSH6, ADARB1, TXNRD1, GCNT1, ATAD2, RBM22, TRA2B, SMARCA4, SECISBP2, ORC1, CHAF1A, GART, RGS12, MCM3, RFC4, ZNF273, RAD51, DNMT1, EGR1, ZNF367, CDC6, ZNF480, WWC1, AMD1, CLSPN, PPRC1, RRM2, GINS1, DTL, LSG1, HSPA2, NLN, ADNP2, GINS3, GJC1, DEK, CCNE2, TBL1X, CDT1, CDC25A, HSPH1, ID4, SRSF10, TMEM209, BRD2, BRD4, PRRX1, SLFN11, BEND3, PARP1, TAF1B, TFB2M, TCF19, FEN1, TOP1, DKC1, G3BP1, BAZ1B, WDR76, UHRF1
Column: aging-11-101921-s004.xlsx-GSE59861_12h_EMTAB2086-X2_sets_EMTAB2086_80_vs_30_GSE59861_12h_2Gy
Caption: (Table S3). At the same time, protein folding and cytoskeleton development pathways are down-regulated (**Table S4**)

Paper: PMC6520014 (part 4 of 5)
